Paper: PMC11185503
Gene lists read by software from the paper's tables and supplementary files (Rummagene). Names were converted to human gene symbols, whatever the organism studied; row order is not kept.

Column: pbio.3002682.s022.xlsx-E-Unnamed_4
Genes (13): PIK3R4 POLR2D CDK9 VPS39 UPF1 ISCA1 UPF2 ATM UPF3A MRE11 RTF1 TSG101 XRN2
